Gene lists read by software from the paper's tables and supplementary files (Rummagene). Names were converted to human gene symbols, whatever the organism studied; row order is not kept.

Genes (22): ACTN1, ACTN4, CAPN2, COL6A1, COL6A2, FLNB, FLNC, FN1, ITGA1, ITGA11, ITGA4, ITGA6, ITGAV, LAMA3, PARVA, PDGFA, PDGFD, SPP1, TLN1, TNC, TNN, VCL
Column: 10856_2024_Article_6801.nxml-Table_2-Gene_Name

Paper: PMC11286723
